Paper: PMC3830788
Source: Rummagene, which extracts columns of genes from supplementary tables. Genes are given as human symbols even where the study used another organism, and not in the table's order.

Column: DM35-05-582569.nxml--Antigen_marker
Caption: TdT, HLA-DR, and MPO were not significantly associated with NPM1 and FLT3/ITD mutations status (**Table 3**)  Immunophenotypic characteristics of AML patients with NPM1 and FLT3/ITD mutationsCD3CD5CD7CD10CD13#CD14CD19CD33CD34MPO#HLA-DR#TdT#
Genes (9): CD14 MPO CD33 MME CD19 CD5 CD7 ANPEP CD34
